Paper: PMC3510978
Gene lists read by software from the paper's tables and supplementary files (Rummagene). Names were converted to human gene symbols, whatever the organism studied; row order is not kept.

Column: v1.xml-Table_2-SPECIFICITY
Genes (9): CCR7, CD27, CD38, CD4, CD8A, ENTPD1, IL7R, ITGAE, PTPRC
